Paper: PMC11457432
Gene lists read by software from the paper's tables and supplementary files (Rummagene). Names were converted to human gene symbols, whatever the organism studied; row order is not kept.

Column: 12864_2024_10851_MOESM6_ESM.xlsx-EAT_StageB_vs_StageA-gene
Genes (13): ALPL CHIT1 PDLIM3 MMP7 DTYMK GRIA2 TUBB2B SPP1 SYT12 PLD5 ITGA9 ZDHHC11 ADAM12

Column: 12864_2024_10851_MOESM7_ESM.xlsx-7_black-Unnamed_0
Genes (62): SLC5A6 NCKIPSD ERRFI1 SPSB1 IDI1 CDA INTS6 ENY2 AHCTF1 SPRED2 HEMK2 IP6K2 E2F6 AGTR1 STAT5A ITPKC ELL2 SLC25A25 AFF1 NET1 RERE PER1 ZBTB16 RCL1 PIK3R1 SLC19A2 HSPB7 USF3 RFTN2 KLF9 FNBP1L KCTD3 JCAD IFNGR1 TMEM150A GNG11 HPR FRAT1 HAND2 GADD45B FRMD3 BCL6 ADCYAP1R1 NRIP1 TMEM100 CPM SLC29A2 RANBP3L PSRC1 GFOD1 SMUG1 NADK2 TMEM64 IGFBP3 MAP1LC3B STOM MYO16 SLC7A6 CHST3 MAP2K6 ST3GAL6 EPHA4

Column: 12864_2024_10851_MOESM7_ESM.xlsx-2_blue-Unnamed_0
Genes (151): RNPEP GALM COPS3 UBAP1 ENO1 MTOR EMP1 GEMIN7 DCAF6 GOT2 PREP ILF2 CTSB MOB3C CLIC1 HMGB3 HPS5 IPO13 EFL1 SMAP1 ATP6V1F ABCF1 NAA20 ELOVL1 ADAP2 PCK2 MSN ATP2A2 ADAMTS12 GSK3A PRKACA PPP1R11 UBB RTCB GNS WDR7 PPP4C CSTB CAPNS1 AKT1 PDIA3 ANKRD27 INAFM2 AAR2 TCN2 CRYBG1 MTAP PSMA5 WSB2 TFCP2 TUBA1C UBAP2 ANXA2 B4GALT4 AP2S1 SCPEP1 SYS1 CCT5 PLGRKT NOP10 DAP3 PGD SLC11A2 PSMD13 LASP1 TFG DDX23 SEC61A1 POTEE GSTK1 DNASE2 PSMB2 VDAC1 TLN1 SLBP NOMO1 MAPK14 RIC8A LAMP1 NAA15 NCSTN LARP1 RNF130 SRPRB ZW10 PRKCA HNRNPH2 ARL8A CBR1 MESD HNRNPUL1 VTA1 PPFIA1 USP5 NUCB1 PGK1 TM2D2 SUPT6H ZSWIM3 TINF2 TXLNA MED20 APC EXT1 PSMC4 SND1 PLTP BUD31 AP2M1 MPV17 UBE2A RAC1 GLYR1 HNRNPK YTHDF2 PSMC2 ACAA1 TANGO6 S100A11 CDC42 TAOK3 ACP2 DNAJB12 DPP3 KLHL18 GNL2 SSR1 PDIA4 TSR1 CHMP4B AHSA1 LRRC59 TRNT1 PAF1 GCC1 PSME3 PIGS ARHGEF11 CALB2 GCN1 ACTR1A UBA1 HSPA8 CCNY RHOA DHX57 ZSCAN5A OXSR1 ABRAXAS2 UBE2Q1 OGFOD1

Column: 12864_2024_10851_MOESM7_ESM.xlsx-3_brown-Unnamed_0
Genes (81): CLBA1 PPP1R3E OXER1 STRADA STK36 PAM16 CACNB3 DNAH1 NCBP3 AGBL3 MRPL38 RAMP1 ZNF169 HECTD4 OGT ITPR3 BAIAP2L2 STAG3 SLC35H1 ANO8 DDX17 TBX3 JRK TRMT9B ZNF540 ZNF676 NNAT FDXR L3MBTL1 KHDC4 SLF2 TRNP1 IL15 CCDC24 MNMIP1 RABL2A IFT172 PHC1 CBFA2T2 ZNF142 RSRP1 COL21A1 ZNF780B GPR173 USP35 C15orf62 ELMO3 TOM1L2 ZMYM3 ZNF234 TMEM94 CCDC9B UAP1L1 ZNF445 DRC3 MRI1 ADAMTS14 ENOSF1 ARMCX4 NRBP2 RYR3 RABL2B ZNF607 VILL ZNF785 PLXNA3 SAFB PTCH2 ZNF70 GGT7 ZNF587 VAMP1 ROBO3 E2F5 CNTNAP1 AP1G2 NUMA1 CREB3L4 CCDC28B DNHD1 LY6G5B

Column: 12864_2024_10851_MOESM7_ESM.xlsx-14_cyan-Unnamed_0
Genes (92): LTB4R ARHGAP4 APBB3 CRABP2 HDAC7 IKBKB TEDC1 BAX STARD5 FFAR2 ATG16L2 ZNF530 ANXA2R ABCD4 IFFO1 ZSWIM6 UBA7 TRIM38 ZNF862 ADAM19 TTC31 SIRT7 ZBED5 TACC3 ANO9 MTG1 PLAGL1 RALGDS DNM2 PHKG2 FAM111A ABCC5 CORO7 PDLIM2 TRIM11 AGER ENTPD1 TRAF1 ZNF284 SHB INO80C MAP3K12 PGGHG CDK5RAP3 LBH IRAK4 RIPOR1 DLG4 ARMH1 ATP10D PPP1R9B GEN1 RTL10 THY1 NFATC2IP ZNF439 TOP6BL MICAL1 CCDC57 ANKZF1 NAIP FOXP1 COL1A1 FHOD1 TSHZ3 KANSL1 ZNF75D TGIF2 SPATA13 TBC1D8 HECTD2 DZANK1 VAV2 PCYOX1L C8orf58 PARP12 IL4R ADD2 SLC8B1 MTHFR CWF19L1 KCNAB3 MITD1 ASB2 IRF3 ZNF549 NR6A1 CDC25B ABCB1 EPHA1 N4BP2L1 IRF9

Column: 12864_2024_10851_MOESM7_ESM.xlsx-33_darkolivegreen-Unnamed_0
Genes (42): NECAB3 GPT ADRM1 PIN1 CCDC124 DAPK3 ZNF787 PWWP2B LSM7 MAP2K7 INF2 LRFN4 MCRIP2 ZNF524 METRN C19orf25 NOC4L CLPP NDUFB7 TBL3 CAVIN3 SLC25A10 CORO6 DOHH BRF1 CCDC9 RABAC1 STUB1 CHADL RNF208 POR EHMT1 BTNL9 HNRNPA3 RBM42 DDA1 TSSC4 PEX14 NT5C SLC2A4RG JOSD2 MAP2K2

Column: 12864_2024_10851_MOESM7_ESM.xlsx-26_darkorange-Unnamed_0
Genes (23): TALDO1 SLC1A5 PSMF1 MSRB2 SRP68 ATP6V1E1 DYNLRB1 PFDN1 MYL6 MRPL24 NSFL1C PSMB4 TCTA UQCC2 NDN TAF10 VPS4A RABEPK TMX2 SMIM12 DLST CHMP2A PSMB5

Column: 12864_2024_10851_MOESM7_ESM.xlsx-21_darkred-Unnamed_0
Genes (82): ZNF606 TRPM6 RAPGEF5 ESAM SORBS3 GUCY1A1 LIMS2 CDH5 NDUFA11 TMEM88 PITPNM2 NEURL1B PDZD4 GATA2 ADAM11 TMEM273 JAM2 RAPGEF3 TSPAN18 PREX2 TEK ANO2 PLCB4 FBLIM1 LPCAT4 NOTCH3 ATP6V1B1 PLAT LRRC4B MYO1B ACVRL1 CCM2L ITGB4 HYAL1 AVPR2 ATP1B2 JAG2 ARAP3 PDE2A LCN10 ECHDC2 MMRN2 NRN1 ABCA10 TINAGL1 DNM3 SLCO4A1 TGFB1I1 AFAP1L2 PARM1 ECSCR NOVA2 SOX13 DMPK ADGRL4 NOSTRIN ARL15 STEAP4 S1PR1 PCDH1 JAG1 TPO NES APOLD1 CD93 BMX ST6GALNAC1 ZBTB46 ELOVL7 LDB2 PKP4 KITLG RUNDC3B DAB2IP SYT15 ZNF517 CD109 TSPAN7 RASAL2 HSPA12B RUSC2 WDR27

Column: 12864_2024_10851_MOESM7_ESM.xlsx-23_darkturquoise-Unnamed_0
Genes (80): SS18L1 ZNF444 HEXD ZNF211 HAUS7 CYP2E1 TMEM74B POGZ ZNF224 ZNF814 AGAP6 LTO1 TSPO CIRBP TIA1 CCDC159 TNFRSF14 PPP2R3B SLC9A5 HEMK1 ZNF789 TSNAXIP1 CATSPER2 MTF2 PCED1A N4BP2L2 SPIN4 DENND6B PRPF38B MAPK1IP1L LUC7L3 RUFY3 RHPN1 WBP1 ZMYM6 ZNF692 ZSCAN30 FBXL8 GABBR1 SLC49A3 UPP1 CCDC14 RBM39 MAMDC4 KAT2A LUC7L CTSD DPH7 SLC26A6 ZNF546 PNN NSUN6 MIS12 CLK4 DTX3 DXO VPS37B ZNF512 ZNF251 NFATC4 HBEGF TMEM91 TNFRSF10D CRYGS MSS51 HMGN1 D2HGDH CLK2 ORMDL1 SNRPA1 CCNL2 CLK3 ZNF202 DUSP5 RBM5 ZNF875 SRSF5 THOC1 RSRC2 NDUFAF7

Column: 12864_2024_10851_MOESM7_ESM.xlsx-5_green-Unnamed_0
Genes (181): ARHGAP45 ITK UNC13D SLAMF7 CD226 TNFRSF13C SELL UBASH3A CST7 GZMA SLC4A7 ANKRD44 FAM78A IL24 CD48 FCMR CORO1A CD22 MCOLN2 CSK CD3G MAP4K1 CD52 CCDC88B FCHO1 CD2 PSD4 FCRL2 CD6 IL12RB1 LEF1 RNF166 STAT4 KCNAB2 PTPRC IL2RB PRKCQ TMEM229B CD247 APOBEC3D DERL3 TCF7 CD8B SP140 TIGIT SKAP1 TRAF3IP3 IKZF1 ITGB7 POU2AF1 SCML4 KLHL6 CD40LG NIBAN3 TESPA1 GPR68 EVL GPR171 BLK SLA2 FYB1 NLRC3 POU2F2 RHOH EOMES ARHGAP9 SIT1 LAX1 GZMM CCL5 PSTPIP1 MEI1 ITGAL TAGAP IL7R CD79A IL2RG PRKCB SFMBT2 ITGA4 CAMK4 PTPN22 CD27 LY9 MS4A1 FCRL6 WDR89 TMC8 KLRB1 INPP5D PLAC8 CXCR3 RBP5 RASGRP1 SCIMP GFI1 KCNN4 LOC102723407 JCHAIN FCRL1 MYO1G ATP2A3 MSL3 JAK3 BATF DOCK10 SYTL1 IPCEF1 LCK KIF21B CLEC2D SASH3 RALGPS2 GPSM3 PIM2 ZBP1 SEMA4D CD69 ARHGAP25 SPN CD7 BCL11B NUAK2 SH2D1A CARD11 TBC1D10C ACAP1 DGKA SEPTIN6 STXBP2 DENND1C FGD3 PAX5 RASSF5 CCL19 CD8A MZB1 SEPTIN1 LPXN CERKL MPZL3 FCRLA CCR7 CD5 P2RX5 CD3D SIRPG HSH2D CCR5 DEF6 PARP15 SDC1 SPAG4 FCRL3 C16orf54 SLAMF1 ZAP70 CD37 IKZF3 P2RY8 CD3E SLAMF6 CD96 RASAL3 RAC2 BIN2 CARMIL2 CYFIP2 HVCN1 PATL2 NUP210 LIMD2 ARAP2 GZMK PTGER4 LTB CD19 ZNF101 TENT5C FCRL5 PTPN7

Column: 12864_2024_10851_MOESM7_ESM.xlsx-19_lightyellow-Unnamed_0
Genes (109): PARG CKAP5 RAF1 WASHC5 TNS3 GATM UBXN2B HAUS2 NOMO2 NCOA6 NEDD4L PDXDC1 CAMSAP1 VPS13B BCAT1 ZNF689 GLUD2 IGF2R PLAA TNPO3 TANGO2 DDX3X BIRC6 CPVL KDM3B DNAJC11 FAT1 GAB2 ERC1 KDM5A PLIN3 ZEB2 CSNK2A1 HUWE1 NOTCH2 KPNB1 RLIM CDC23 USP32 ARMH3 CSNK2A3 FAM53C DAP ISG20L2 AP3B1 OSBPL11 DYRK4 RETREG2 MED1 MSH6 CLTC FBXO11 UBN1 HSPA9 DYNC1H1 SCAF8 GSK3B SEPHS2 CTNND1 ZDHHC5 SGMS1 VPS41 KLHL12 RIMS3 FAF2 ZNFX1 UBE4A WWC2 ANKFY1 ALDH1A3 HIPK1 USP8 GBF1 AQR MAML3 KAT7 CRCP TGOLN2 ASXL2 APLP2 NUP153 SEC24C SH2D4A INO80 GPR137B OGDH KPNA6 TATDN3 CERS6 NUP98 FASTKD5 NPC1 CHTF8 TRAPPC10 RP2 MR1 VPS26C CHM MCM3AP EIF4G3 PAK2 PARP4 PRDM4 UTP20 GLB1L CSTF1 WAPL WDR26 UBAP2L

Column: 12864_2024_10851_MOESM7_ESM.xlsx-9_magenta-Unnamed_0
Genes (51): RPS16 RPL10 RPS5 RPL15 RPL18 RPS27A RPL35A RPS6 RPS19 RPL6 RPS27 FAU RACK1 CCNB1IP1 RPL11 RPS17 RPL32 RPL27 RPS8 HNRNPA1 DNAJC19 RPL38 NPM1 RPS29 EEF1B2 RPS7 RPS21 RPL41 RPL12 RPS3 RPL39 RPL5 RPLP0 RPL10A FBL RPL34 RPL35 RPS4X RPL7A RPS18 IFITM2 RPS12 RPS13 RPL27A RPL37 RPL13A RPL24 SGCA RPL31 RPS3A PFDN5

Column: 12864_2024_10851_MOESM7_ESM.xlsx-25_orange-Unnamed_0
Genes (67): PMS2 PUM1 CUL1 DIS3L FAM120B DCAF1 SPIRE1 FAM168B KANK2 GTF2I PITRM1 ZC3H13 PCDH9 HIP1 MSH3 GGCX MIA3 HOMER2 BTC AR SF3A1 FTO ACSS3 ZYG11B SBF2 KHDRBS3 TOX4 SPTAN1 PBRM1 PRPF8 MTMR12 DYNC2H1 NUDT7 HECTD1 BAZ1B TCAF1 CIPC RPRD2 ARPP19 CTDSP2 SUN2 PTER DHX29 TEAD1 TBC1D9B USP13 TNS1 RAD50 TFDP2 WIPI1 PTPN14 NFX1 KIF13A ZC3H14 MRPS22 AHNAK RNF41 OSBP LONP2 RGP1 TASP1 SCAPER ZFYVE9 UBR5 SLC16A2 PREPL KLHL27

Column: 12864_2024_10851_MOESM7_ESM.xlsx-31_paleturquoise-Unnamed_0
Genes (108): MS4A4A RPS6KA1 FN1 BTK WDFY4 NCKAP1L ZCCHC2 SLC18B1 RNASE6 ADA2 CD84 GAPT SLC9A9 PARP8 PLEK GGA2 TNFSF13 TLR7 PRSS36 TLR4 SELPLG MILR1 LY86 DOCK2 CD53 AMBRA1 SCAMP5 TRAM2 C1QA CD33 P3H1 IQGAP1 MYD88 IRF5 LILRB4 CTSC TLR6 RGS10 PTPN6 OTULINL CCR2 CNPY3 TMEM176B SLC40A1 DAB2 PTGIS CD209 GUSB P2RX7 DAPP1 RASSF2 FNBP1 GBP5 ALOX5 PIK3CG STK4 CD180 SIGLEC16 GLIPR1 GNPDA1 PIP4K2C TMEM63B MS4A6A TIPE2 FAM20A CD28 PYCARD APOBEC3C TP53 FUCA1 CR1 MAF ATM DPEP2 VWA5A GLI3 AIF1 PTPRO TMEM176A LAT2 MANBA CD163L1 SLC7A7 MS4A4E CDC42SE2 EAF2 SPINT2 CD4 TFEC NCF1 CYBB CYLD ZNF124 TRIM14 ARL11 SIGLEC1 ARHGAP30 LCP1 SNX20 EVI2B SIRPB2 MYO7A HLA-DMB P2RX4 SYK P2RY6 LILRB1 CLEC10A

Column: 12864_2024_10851_MOESM7_ESM.xlsx-12_tan-Unnamed_0
Genes (71): PROX1 HOMER3 TFPI LOX STAB2 AZIN2 SFRP4 ZNF681 FLT4 SLC26A4 PDGFD VAV3 ANGPT2 WNT11 STMN1 FRMD6 SLC60A1 TSPAN11 SCNN1B GJC2 CELSR1 PDLIM4 MMRN1 ZDHHC14 SEMA3A TIPE3 ZNF627 LOXHD1 AHR LRRC15 LAYN PTX3 SPEF2 STX3 ZNF467 BACE2 TRPV4 RAI14 ARHGAP15 PHF24 KLHL3 KCTD17 YPEL1 HOXD8 PARD6G SHC3 ANKRD6 PALD1 NR2F1 RELN ADAM23 TSPAN5 FAM171B ZDHHC15 LRATD1 PRKCZ CTHRC1 ADGRG3 SCN3B TFF3 FAM43A TBX1 SLC45A3 ACKR5 KBTBD11 ADAM10 HOXD9 SGSM1 CCL21 DPY19L3 EHD3

Column: 12864_2024_10851_MOESM7_ESM.xlsx-1_turquoise-Unnamed_0
Genes (358): TRIM6 NHERF1 ZNF250 PPRC1 PLEKHG3 ZNF589 KCNT2 METTL21A PDPK1 GIPR ARL4D ZBTB43 ENOX1 LRRC1 ZNF620 CHDH CXCL1 NCR3LG1 REEP1 ROR2 HP THSD4 ALDH1A2 NTNG1 CHST15 MCTP2 DAPK1 SLPI PDZK1IP1 CDCA7L BOC ARMC9 LRRN4 ADAMTS3 KRT7 HIC2 EPHB6 SULF2 TTC9 MICAL2 SYNGAP1 SEMA6D TTLL4 FERMT1 CBLN2 ID4 AGFG2 PLB1 SLFN11 SMPD3 SEMA3C EFHC1 CCDC112 CFI EMB LIMD1 ZNF440 BCHE COL9A2 DMKN CARNS1 CDH3 SEMA5A TGFB2 TNFSF14 MGAT4B PAPPA FRMD4B B9D1 SLITRK2 STAP2 PLEKHG4 PTGS1 TPBG ABLIM2 C4A PLXDC2 NFYA SSTR1 PTK2B KNDC1 RASSF7 NSD3 CACFD1 MEF2A CD244 CD274 BICD2 NSG1 ESRP2 ITGA3 FAM110C CFB BNC1 PDLIM3 TVP23A BEX2 DSP GPSM2 CRB2 SLC8A1 RBM4B VTN SPEG ZNF417 ZNF516 MCOLN3 NAA40 ZNF91 TRIM29 VSIG2 TAF1A SIX2 SLC45A4 CRISPLD1 MAMSTR INSIG1 DISP1 ACOT11 HERC3 SEMA3D B3GNT7 PHYHIP QPRT CD200 ASPHD1 NEO1 SOX12 SMURF2 TFPI2 NEU3 MST1R MYO5B SALL2 ZNF253 TNFRSF8 KRT8 KLHL4 PTPRZ1 ZFP62 SMOX ZBTB7C PIP5K1B OSBP2 LIF POLD3 SBNO2 IGSF9B MST1 PTPN23 MMP24 PARD6B SRGAP3 ANXA8L1 UPK3B SPTBN2 NINL CLDN15 SOX6 TRA2B TMEM98 UNC5B AKAP6 EPS8L2 MEDAG FAM221A ADGRG6 ALDH3B1 LMO7 PLEKHH2 PPL LRP2 CERK ARFGEF3 SLC5A9 PKHD1L1 ZNF776 LXN CDK18 SNCAIP ZKSCAN7 SEC14L2 OSR1 SLC16A1 DPP6 CBX5 OGN ASTN1 SLC22A23 ROR1 COL28A1 SBSPON BICDL1 CACNB2 GRAMD1C WT1 FZD1 PTTG1IP ANKRD13B CFH WDR73 DOCK5 MFSD6 ATXN1 MSLN SLC28A3 ZC3H12B ARNT2 COL8A1 GSDME FLRT2 ELF2 EPS8L1 CDON KRT19 CPA4 SGPP2 CEMIP DOK4 SYNE1 CDK20 TCEAL2 ZBTB39 MYRF GCNT1 PTK7 SLC4A4 ZNF180 ST3GAL5 FLNC SNX15 STK33 BICRAL PRG4 KCNC4 ARHGAP44 SDR42E1 RIC3 TMEM178B C1orf226 PLLP DRC11 DSG2 FGF9 FRAS1 UBXN10 MDGA1 RORC RSPO1 SLC7A2 PIEZO2 RAB17 DSC3 ANXA9 CPNE5 ABI2 HSD17B6 CA11 HPSE CXADR LMTK2 SCNN1A GARNL3 ZFP3 WDR6 SMTNL2 IGSF9 BTBD3 APLP1 TGM1 PDLIM5 ITGB8 RGS4 PCDHAC2 C4B FAM153A TNIK FAM3C GALNT18 HOOK1 ESRRG KRT18 RBM43 NAPEPLD TMEM132A CLDN1 PRDM6 SEZ6L2 TM4SF1 ADAMTSL4 AQP9 NPAS2 PDE7B GRB7 SECTM1 ARMCX2 TLCD5 NHERF4 ERMP1 EZR SHROOM2 GLB1L2 NEBL LSAMP SLC39A8 NDFIP2 ARHGEF3 LYPD6 MUC16 ANXA8 TIMP1 RAB36 AMMECR1 RNF227 USP54 PDPN BCORL1 ALOX15 ST3GAL1 NHSL3 CGN SYT17 SNCA ATP1B1 CCDC120 RHPN2 BNC2 PCLO SUSD3 CHAC1 GPM6A OSBPL2 CDC42BPG ZNF285 ERBB4 MTMR7 DPP4 SARM1 SPINT1 PTCD3 CREB5 SULF1 MEIS1 CFTR SAMD12 ITLN1 BCO2 MUC1 IL18 KLK11 VAT1L SACK1H VIPR2 REC8 PRR15 ZFP69 FLRT3 EFNB3

Column: 12864_2024_10851_MOESM7_ESM.xlsx-4_yellow-Unnamed_0
Genes (174): AAMP LPL ITPK1 TSPAN15 MAP6 TMEM132C TRARG1 PC MYO1C TMEM144 PLIN1 ANKRD35 TLE1 RETSAT SFRP1 LEPR PHKA2 MAP7D1 TYRO3 MARK1 FAM162A STXBP1 TUBG2 ACADM ENPP1 ARHGEF40 DHRS7B FAM178B PEX19 C19orf12 DIP2C TLN2 EHD2 SUCLG2 FADS3 PLAAT5 FAH TMEM11 MTURN PPP2R5A MGST3 RASA3 PRDX2 ACADSB AKR7A2 EPB41L4B ACSS2 GINS3 ANGPTL2 MRPS18A KEAP1 FAM219B PANK1 CYB5A SIL1 FZD5 COPZ2 AK6 KCTD11 CIDEC FAF1 PDHX CAV1 HMCES ESYT1 MYL9 TBC1D13 FH AOC3 PDAP1 SYN2 FRMD4A ATF4 ECHS1 COQ9 RCN1 LGALS1 BTBD6 FLAD1 FXN SGK2 MRPS11 ELOVL5 CTIF ITSN1 PTPRG ANXA6 MYOM1 ADIPOQ ITGA7 PGM1 SDHA PRKAG1 FGF13 EIF5 RTL8C NDRG2 COPRS TMEM230 AIFM2 SH3KBP1 YWHAG GPD1 CRAT FURIN ABCD2 SIGMAR1 NMB TMOD1 EIF4EBP2 CAT ZC3HC1 ACO1 ALDH4A1 FAM234A SLC25A16 PTPRF HADH UBA2 C1orf198 RRAS SORT1 DCTN6 TECR DDO CMBL COX7A1 C8orf34 HSPD1 TMEM135 CEBPA KANK4 TMEM120A ARHGAP10 ASS1 IFT43 PXDN ACAT1 GSTP1 DYNLL2 TMEM14B CAMKMT GYG2 GPX4 INPP5K AK2 PHYH QDPR PRPF6 ACO2 THRSP NFIA NPR3 SRP19 TMEM14C RTN3 GFM1 PPP1R1A EMC8 MMP24OS COA8 FXR2 SAMM50 L2HGDH MDH2 GATB RPUSD4 MLIP GRHPR ANO10 PPARG CADM4 SGCG AKT1S1
